Gene lists read by software from the paper's tables and supplementary files (Rummagene). Names were converted to human gene symbols, whatever the organism studied; row order is not kept.

Genes (7): CD274, CD3G, CD4, CD40, IDO1, LAG3, PDCD1LG2
Column: supp_RA117.000037_4581_1_supp_1263_zq7zzf.xlsx-Table_S2-Table_S2_Parameters_for_targeted_MS_analyses
Caption: Supplemental Data

Genes (6): CD274, CD3G, CD4, CD40, IDO1, LAG3
Column: supp_RA117.000037_4581_1_supp_1263_zq7zzf.xlsx-Table_S9-Table_S9_Peak_areas_for_IDO1_LAG3_HAVCR2_C10orf54_and_CD40_peptides_and_corresponding_LRP_standards_listed_by_bRPLC_fraction
Caption: Supplemental Data

Paper: PMC5629259
